Paper: PMC8287903
Source: Rummagene, which extracts columns of genes from supplementary tables. Genes are given as human symbols even where the study used another organism, and not in the table's order.

Column: fmolb-08-695420.nxml--Mutation_of_genes
Caption: list of six genes with PGK1 expression change associated somatic mutations is presented in **Table 4**  The six mutant genes most strongly associated with PGK1 expressionTP53PAPPA2RB1CDH1DYNC1H1CMYA5
Genes (6): CDH1, CMYA5, DYNC1H1, PAPPA2, RB1, TP53
